Source: Rummagene, which extracts columns of genes from supplementary tables. Genes are given as human symbols even where the study used another organism, and not in the table's order.

Genes (5): C4A C12orf57 C9 C7 PLAC8
Column: e-64-o1570.nxml--DA

Paper: PMC2962191
